Paper: PMC8492784 (part 1 of 2)
Gene lists read by software from the paper's tables and supplementary files (Rummagene). Names were converted to human gene symbols, whatever the organism studied; row order is not kept.

Column: 41419_2021_4209_MOESM3_ESM.xlsx-Diff_Data_S3vs_V_UP-Annotation
Caption: Microarray analysis was performed using Phalanx Human OneArray® service (data available in supplemental table **2**)  Supplemental table 2
Genes (77): AREG ARSJ ATAD3C ATP13A4 ATP8B2 BMP5 CCDC184 CCKAR CCL11 CCL8 CD164L2 CDH3 CDON CEL CIDEC CLDN25 CLEC4G CNP CPNE6 CUBN CYP4F11 CYP4F2 DRC11 EBF3 EPAS1 FGA FPR1 FUT2 FXYD7 G0S2 GAL3ST3 GALR3 GRM7 GUCY1A1 HSPB7 IL18BP KCNK12 KIF26B KRTAP13-4 LMNTD1 LOC100533997 LRRC38 MAP9 MASP1 MEIS3 MSMO1 NELL2 NR4A1 ODF1 OR2L13 OR5A2 OR5AC2 OTUD6A PHGR1 PKNOX2 PLAT PRRT3 RASSF8 S100P SERPINC1 SLC12A3 SLC22A7 SLC46A3 SLC7A3 SORBS2 SOS2 SPSB4 SSTR2 TET1 TEX47 TMEM119 TMOD2 TRDN TSPO2 USP13 ZNF160 ZYX

Column: 41419_2021_4209_MOESM3_ESM.xlsx-Diff_Data_S3vs_V_UP-Unnamed_11
Caption: Microarray analysis was performed using Phalanx Human OneArray® service (data available in supplemental table **2**)  Supplemental table 2
Genes (82): AREG ARSJ ATAD3C ATP13A4 ATP8B2 BMP5 CCDC184 CCKAR CCL11 CCL8 CD164L2 CDH3 CDON CEL CIDEC CLDN25 CLEC4G CNP CPNE6 CUBN CYP4F11 CYP4F2 DEFB134 DRC11 EBF3 EME2 EPAS1 FGA FPR1 FUT2 FXYD7 G0S2 GAL3ST3 GALR3 GJD2 GRM7 GUCY1A1 HSPB7 IL18BP KCNK12 KIF26B KRTAP13-4 LMNTD1 LRCH4 LRRC38 MAP9 MASP1 MEIS3 MSMO1 NELL2 NR4A1 ODF1 OR2L13 OR5A2 OR5AC2 OTUD6A PHGR1 PKNOX2 PLAT PRRT3 RASSF8 S100P SEPTIN4 SERPINC1 SLC12A3 SLC22A7 SLC46A3 SLC7A3 SORBS2 SOS2 SPSB4 SSTR2 SYT10 TET1 TEX47 TMEM119 TMOD2 TRDN TSPO2 USP13 ZNF160 ZYX

Column: 41419_2021_4209_MOESM3_ESM.xlsx-Diff_Data_S3vs_V_Down-Annotation; 41419_2021_4209_MOESM3_ESM.xlsx-Diff_Data_S3vs_V_Down-Unnamed_11
Caption: Microarray analysis was performed using Phalanx Human OneArray® service (data available in supplemental table **2**)  Supplemental table 2
Genes (9): ANKRD37 CCND1 CLCN6 EGR1 IFNB1 JADE2 PFKP RAPGEF5 UTP20

Column: 41419_2021_4209_MOESM3_ESM.xlsx-Diff_Data_VIvs_V_UP-Annotation
Caption: Microarray analysis was performed using Phalanx Human OneArray® service (data available in supplemental table **2**)  Supplemental table 2
Genes (899): A1CF A4GALT ABCA4 ABCA6 ABCB10 ABCD1 ABHD5 ABI2 ABI3 ACACB ACE2 ACHE ACSL6 ACSM1 ACSM6 ACSS1 ADAMTS2 ADD2 ADM AGBL1 AGPAT4 AHSP AK1 AK5 ALAD ALAS2 ALDH3B2 ALOX12 ALOX15B ALOX5 ALPG ALPP AMH ANAPC1 ANGPT2 ANGPTL5 ANGPTL6 ANK1 ANKRD12 ANKRD30BL ANKRD33 ANKS1B ANO1 ANO7 AP1M1 AP1M2 APLN APOA1 APOB AQP1 AQP3 ARG1 ARHGAP23 ARHGAP28 ARHGAP45 ARK2N ARL6IP6 ARMCX5 ARMCX6 ARPIN ARRB2 ARSJ ART4 ARVCF ASCL2 ASIC4 ASMT ASPG ATF7 ATG14 ATG4A ATL1 ATP1B2 ATP2B3 ATP6V1E2 ATPAF2 AXIN1 B4GALNT3 BAAT BAGE BAZ1A BCAR3 BEND2 BICD1 BLVRB BMP5 BPGM BRF1 BRICD5 BTBD18 BTBD9 BTG2 C10orf71 C11orf87 C12orf56 C15orf62 C1QL3 C1QL4 C1orf116 C1orf21 C20orf173 C20orf96 C21orf58 CA1 CABLES2 CACNA1A CACNA1C CACNA1H CACNG2 CALCR CAPN10 CAPNS2 CARHSP1 CARMIL1 CASP5 CAT CBX1 CBX2 CCDC183 CCDC184 CCDC88B CCL11 CCL17 CCNDBP1 CCR7 CD163L1 CD1C CD244 CD300LB CD36 CD58 CDC45 CDK5R2 CDKN1C CEACAM21 CEBPA CEBPE CEL CELA3B CELF4 CEND1 CEP15 CES4A CFAP57 CFAP70 CHAC2 CHST9 CIDEC CIMIP1 CITED2 CLCN1 CLCN5 CLDN15 CLDN5 CLEC19A CLEC7A CLTRN CMKLR1 CMTM5 CNMD CNP CNPY1 COL14A1 COL18A1 COL9A1 CPAMD8 CPE CPNE5 CPOX CPQ CPVL CR1L CREB3L3 CREG2 CRKL CRTAC1 CRYM CSF1R CSNK1D CTSB CTSE CTSW CXCL12 CXCR3 CYB5A CYP26C1 CYP2A13 CYP3A5 CYTH2 DAND5 DAPP1 DBF4B DCAF12L2 DDX3X DENND2C DERA DHFR DHRS13 DLX2 DMTN DNAJB2 DNAJC28 DNHD1 DNM1 DOC2A DOK7 DPM2 DPP9 DRC11 DTNA DUSP1 DUSP21 DYNC2H1 E2F2 E2F8 EAF2 ECE2 EDAR EDNRB EFCAB12 EFCAB3 EFHD1 EGLN1 EHBP1L1 EIF2A ELAPOR1 ELN ELOVL1 EMILIN2 EMP2 ENPEP ENTPD4 EPB41L4A EPB42 EPHA5 EPHB2 EPHX3 EPM2A EPOR ERI2 ERICH4 ERMAP ESPN ETNK2 F7 FAIM2 FAM162B FAM194C FANCD2 FANCD2OS FAXDC2 FBN1 FBP1 FBXW10 FCAR FCN1 FECH FEZ1 FGF18 FGFBP3 FGL2 FHDC1 FKBPL FOXC1 FRG2B FRMD4A FSTL4 FURIN GAB1 GABRA6 GADD45G GAL3ST3 GALNT14 GALNT6 GAPDHS GAPT GAS2L1 GATA5 GC GCG GFI1B GGACT GGN GIPC2 GJA8 GJB4 GLIPR2 GLRA1 GLRX GLS GNG13 GOLGA6L2 GP2 GPA33 GPCPD1 GPM6B GPNMB GPR139 GPR33 GPR52 GPT GRHL3 GRIN1 GRM8 GSAP GSG1L GUCY1A1 GUK1 GULP1 GYPA GYPB GYPE H1-1 H1-3 H1-4 H1-5 H2AC1 H2AC11 H2AC12 H2AC13 H2AC15 H2AC16 H2AC17 H2AC20 H2AC21 H2AC4 H2AC6 H2AC7 H2AC8 H2AX H2BC11 H2BC18 H2BC26 H2BC5 H3C12 H3C13 H3C7 H4C1 H4C2 H4C4 H4C5 H4C6 H4C8 HAPLN3 HBA1 HBB HBD HBM HBQ1 HBZ HCN2 HDHD3 HEG1 HEMGN HES2 HHLA2 HIPK3 HMBS HMX1 HOPX HSD17B13 HSD17B14 HSF1 HSPB7 ICAM4 ID2 ID3 IFI27L1 IGFALS IGFN1 IGSF1 IKZF2 IL12RB1 IL36R IL40 IL4R IL5 IMPA2 INHA INPP4A INSRR IQCE IQCF1 IQGAP2 IRF1 ITPKB IZUMO3 JAK3 JUNB KAT2B KATNAL1 KCNA2 KCNC3 KCND1 KCNMA1 KCNN4 KCNQ2 KCNQ5 KCNS2 KDM2B KEL KIAA1549L KIF26B KIF7 KIRREL3 KLF10 KLF13 KLF8 KLHDC7A KLHL26 KNG1 KRI1 KRT14 KRT33B KRT74 KRTAP13-1 KRTAP3-1 KRTAP5-6 L1TD1 LACRT LAGE3 LAMA4 LATS2 LBH LCE1E LCN6 LDB3 LFNG LGALS3 LGMN LGR4 LHX3 LIAT1 LIG3 LLGL1 LMF1 LMOD2 LOC100533997 LPAR4 LPIN3 LRRC15 LRRC71 LRRC75A LRTOMT LTBR LY6G6C LY6G6D LY6G6F MAFA MAGEB6 MAGOHB MAK MALL MAMDC4 MAN1A2 MAP3K1 MAP3K13 MAP3K15 MAP3K9 MAP4 MASP1 MAT2A MATN4 MCCD1 MCF2 MELTF MEOX1 METTL1 MGST3 MID2 MIMS2 MMP25 MOB1B MOB3B MPIG6B MPPE1 MRC1 MRC2 MROH7 MS4A5 MS4A8 MSI1 MSMB MSRB3 MST1 MT4 MTURN MTUS1 MUC2 MUC4 MUC7 MXD4 MYBPC2 MYG1 MYL4 MYL7 MYO7A MYOCD MYRFL MYT1 MZB1 NAALADL1 NAGK NAP1L5 NAPEPLD NARF NATD1 NBPF6 NCCRP1 NCOA1 NDUFA11 NIM1K NINL NKIRAS2 NLGN3 NLGN4Y NLRP11 NOG NOS1AP NOVA2 NOXA1 NPB NPDC1 NPHS2 NPPA NPPB NPRL3 NPY1R NPY2R NR0B2 NR4A3 NRG3 NRIP3 NRL NT5DC4 NTN3 NUP62 NUSAP1 NYAP2 OAS3 OAT OBSL1 ODAD4 ODAM OMG OPTC OPTN OR10AG1 OR1M1 OR1N2 OR2AP1 OR2D3 OR2L13 OR3A2 OR4A15 OR4C6 OR4N5 OR51Q1 OR52A1 OR56A3 OR5AP2 OR5AR1 OR5H2 OR6B3 OR6C6 OR6V1 OR8U3 OSBP2 OSM OTOL1 P2RY14 PABIR3 PACSIN1 PADI2 PADI6 PAK6 PANX2 PAQR9 PARD3 PARM1 PARVA PBLD PCDHB7 PCNA PCSK2 PDE4B PDLIM3 PDZD7 PECR PFKFB1 PGC PHOSPHO1 PIGQ PIGZ PIK3AP1 PITX1 PIWIL1 PKDCC PKLR PLA2G4E PLA2G4F PLAAT4 PLAT PLEKHA7 PLEKHG4B PLEKHG6 PLPP4 PLXNA1 PMEL PNLIP PNPLA2 POU2F3 POU4F3 PPARG PPIL1 PPM1L PPOX PPP1R14C PPP1R15A PPP2R2C PRDM11 PRDM6 PRDX2 PRICKLE1 PRL PRR18 PRR19 PRR21 PRXL2A PTCHD4 PTPRF PYHIN1 RAB3IL1 RAB3IP RAMP3 RANBP3L RAPGEF5 RASA4 RASGEF1A RASGEF1B RASGEF1C RASL10A RASSF5 RAVER1 RBAK RBBP8NL RBM38 RBP5 REG3G RELL1 RELN REV1 RFESD RGCC RGS2 RGS5 RGS9 RHAG RHBDF1 RHCE RHD RIIAD1 RIMS2 RIMS3 RNASE3 RND3 RNF213 RORA RPA3 RPL3L RRM2 RRP15 RSRP1 RTP3 RUBCNL RUNDC3A RXRA SACK1F SAMD3 SCAF1 SCARF1 SCGB1C1 SCIN SCNN1D SCPEP1 SCX SELENBP1 SELENOP SELENOS SEMA3F SEMA7A SERPINA1 SERPINA2 SERPINI1 SFRP5 SH2D5 SH3BGRL SH3BGRL2 SHANK3 SHISA4 SHROOM2 SLC10A1 SLC10A2 SLC12A3 SLC12A7 SLC13A4 SLC15A5 SLC22A12 SLC22A2 SLC22A23 SLC22A3 SLC22A4 SLC22A6 SLC25A18 SLC25A37 SLC27A3 SLC27A5 SLC2A1 SLC30A1 SLC30A10 SLC30A3 SLC36A1 SLC39A8 SLC4A1 SLC52A1 SLC6A13 SLC6A17 SLC6A7 SLC7A2 SLCO4C1 SLFN12L SLITRK4 SLN SMIM1 SMIM18 SMIM45 SMIM5 SMU1 SMURF1 SNAI3 SNAP29 SNCA SNX22 SOAT1 SOCS3 SOD3 SOX14 SOX8 SPANXN3 SPECC1 SPINDOC SPINK5 SPINT2 SPIRE2 SPMAP2L SPNS3 SPSB4 SPTA1 SPTB SPTBN4 SQOR SSTR2 ST3GAL2 STAC3 STARD13 STAT4 STATH STMN3 STRA6 SUPT16H SVBP SVIL SYCP1 SYNC SYNE2 SYNE3 SYTL3 TAL2 TANGO2 TAS2R1 TBC1D1 TBR1 TBX20 TBX21 TCF4 TCF7L2 TCL1A TENM2 TENT5C TESC TEX26 TEX35 TF TFF1 TGFB1I1 TGM1 THBS4 THUMPD2 TIGIT TIMM8A TIMP3 TKFC TLCD1 TLCD4 TM2D1 TMC6 TMCC3 TMEM140 TMEM14B TMEM14C TMEM185A TMEM233 TMEM245 TMEM35A TMEM72 TMEM87B TMEM9B TMLHE TMPO TMPRSS4 TMPRSS5 TMT1A TNFSF14 TNNI1 TNNT3 TNP1 TNS1 TOX3 TP53 TP63 TP73 TPM3 TPSD1 TREM1 TRIM58 TRIOBP TRMT9B TRPM1 TSC22D1 TSHR TSPAN14 TSPAN17 TSPAN18 TSPAN32 TSPAN33 TSPAN5 TTPAL TUBA1A TUBA4A TUBB1 TWIST1 UBE2C UBE2L6 UBL4A UBP1 UBR2 UNC5B UROS UXS1 VHLL VMP1 VSIG1 WDR86 WFDC1 WIF1 WLS WNT8B WWC2 XDH XK YPEL3 ZBTB7A ZC3H4 ZCCHC4 ZCWPW2 ZFP36L2 ZFP62 ZFPM1 ZFYVE28 ZNF121 ZNF157 ZNF185 ZNF234 ZNF24 ZNF296 ZNF385B ZNF492 ZNF547 ZNF568 ZNF629 ZNF667 ZNF696 ZNF740 ZNF780B ZNF793 ZNF862 ZNRF3 ZSWIM8 ZYX

Column: 41419_2021_4209_MOESM3_ESM.xlsx-Diff_Data_VIvs_V_UP-Unnamed_11
Caption: Microarray analysis was performed using Phalanx Human OneArray® service (data available in supplemental table **2**)  Supplemental table 2
Genes (890): A1CF A4GALT ABCA4 ABCA6 ABCB10 ABCD1 ABHD5 ABI2 ABI3 ACACB ACE2 ACHE ACSL6 ACSM1 ACSM6 ACSS1 ADAMTS2 ADD2 ADM AGPAT4 AHSP AK1 AK5 ALAD ALAS2 ALDH3B2 ALOX12 ALOX15B ALOX5 ALPG ALPP AMH ANAPC1 ANGPT2 ANGPTL5 ANGPTL6 ANK1 ANKRD12 ANKRD30BL ANKRD33 ANKS1B ANO1 ANO7 AP1M1 AP1M2 APLN APOA1 APOB AQP1 AQP3 ARG1 ARHGAP28 ARHGAP31 ARHGAP45 ARK2N ARL6IP6 ARMCX5 ARMCX6 ARPIN ARRB2 ARSJ ART4 ARVCF ASCL2 ASIC4 ASMT ASPG ATF7 ATG14 ATG4A ATL1 ATP1B2 ATP2B3 ATP6V1E2 ATPAF2 AXIN1 B4GALNT3 BAAT BAZ1A BCAR3 BEND2 BICD1 BLVRB BMP5 BPGM BRF1 BRICD5 BTBD18 BTBD9 BTG2 C10orf71 C11orf87 C12orf56 C15orf62 C1QL3 C1QL4 C1orf116 C1orf21 C20orf173 C20orf96 C21orf58 CA1 CABLES2 CACNA1A CACNA1C CACNA1H CACNG2 CACNG5 CALCR CAPN10 CAPNS2 CARHSP1 CARMIL1 CASP5 CAT CBX1 CBX2 CCDC183 CCDC184 CCDC88B CCL11 CCL17 CCNDBP1 CCR7 CD163L1 CD1C CD244 CD300LB CD36 CD58 CDC45 CDK5R2 CEACAM21 CEBPA CEBPE CEL CELA3B CELF4 CEND1 CEP15 CES4A CFAP57 CFAP70 CHAC2 CHST9 CIDEC CIMIP1 CITED2 CLCN1 CLCN5 CLDN15 CLDN5 CLEC7A CLTRN CMKLR1 CMTM5 CNMD CNP CNPY1 COL14A1 COL18A1 COL9A1 CPAMD8 CPE CPEB4 CPNE5 CPOX CPQ CPVL CR1L CREB3L3 CREG2 CRKL CRTAC1 CRYM CSF1R CSNK1D CTSB CTSE CTSW CXCL12 CXCR3 CYB5A CYP26C1 CYP2A13 CYP3A5 CYTH2 DAND5 DAPP1 DBF4B DCAF12L2 DDX3X DENND2C DERA DHFR DHRS13 DLX2 DMTN DNAJB2 DNAJC28 DNHD1 DNM1 DOC2A DOK7 DPM2 DPP9 DRC11 DTNA DUSP1 DUSP21 DYNC2H1 E2F2 E2F8 EAF2 ECE2 EDAR EDNRB EFCAB12 EFCAB3 EFHD1 EGFL8 EGLN1 EHBP1L1 EIF2A ELAPOR1 ELN ELOVL1 EMILIN2 EMP2 ENPEP ENTPD4 EPB41L4A EPB42 EPHA5 EPHB2 EPHX3 EPM2A EPOR ERAP1 ERI2 ERICH4 ERMAP ESPN ETNK2 F7 FAIM2 FAM162B FAM194C FANCD2 FANCD2OS FAXDC2 FBN1 FBP1 FBXW10 FCN1 FECH FEZ1 FGF18 FGFBP3 FGL2 FHDC1 FOXC1 FOXO3 FRG2B FRMD4A FSTL4 FURIN GAB1 GABRA6 GADD45G GAL3ST3 GALNT14 GALNT6 GAPDHS GAPT GAS2L1 GATA5 GC GCG GFI1B GGACT GGN GIPC2 GJA8 GJB4 GLIPR2 GLRA1 GLRX GLS GNG13 GOLGA6L2 GP2 GPA33 GPCPD1 GPM6B GPNMB GPR139 GPR33 GPR52 GPT GRHL3 GRIN1 GRM8 GSAP GSG1L GUCY1A1 GUK1 GULP1 GYPA GYPB GYPE H1-1 H1-3 H1-4 H1-5 H2AC1 H2AC11 H2AC12 H2AC13 H2AC15 H2AC16 H2AC17 H2AC20 H2AC21 H2AC4 H2AC6 H2AC7 H2AC8 H2AX H2BC11 H2BC18 H2BC26 H2BC5 H2BC8 H3C12 H3C13 H3C7 H4C1 H4C2 H4C4 H4C5 H4C6 H4C8 HAPLN3 HBA1 HBB HBD HBM HBQ1 HBZ HCN2 HDHD3 HEG1 HEMGN HES2 HHLA2 HIPK3 HMX1 HOPX HOXA13 HSD17B13 HSD17B14 HSF1 HSPB7 ICAM4 ID2 ID3 IFI27L1 IGFALS IGFN1 IGSF1 IKZF2 IL12RB1 IL36R IL40 IL4R IL5 IMPA2 INHA INPP4A INSRR IQCE IQCF1 IQGAP2 IRF1 ITPKB IZUMO3 JAK3 JUNB KAT2B KATNAL1 KCNA2 KCNC3 KCND1 KCNMA1 KCNN4 KCNQ2 KCNQ5 KCNS2 KDM2B KEL KIAA1549L KIF26B KIF7 KIRREL3 KLF10 KLF13 KLF8 KLHDC7A KLHL26 KNG1 KRI1 KRT14 KRT74 KRTAP13-1 KRTAP3-1 L1TD1 LACRT LAGE3 LAMA4 LATS2 LBH LCE1E LCN6 LDB3 LFNG LGALS3 LGMN LGR4 LHX3 LIAT1 LIG3 LLGL1 LMF1 LMOD2 LPAR4 LPIN3 LRRC15 LRRC51 LRRC71 LRRC75A LTBR MAFA MAGEB6 MAGOHB MAK MALL MAMDC4 MAN1A2 MAP3K1 MAP3K13 MAP3K15 MAP3K9 MAP4 MARCHF11 MARCHF2 MASP1 MAT2A MATN4 MCF2 MELTF MEOX1 METTL1 MGST3 MID2 MIMS2 MMP25 MOB1B MOB3B MPPE1 MRC1 MRC2 MROH7 MS4A5 MS4A8 MSI1 MSMB MSRB3 MST1 MT4 MTURN MTUS1 MUC4 MUC7 MXD4 MYBPC2 MYG1 MYL4 MYL7 MYO7A MYOCD MYRFL MZB1 NAALADL1 NAGK NAP1L5 NARF NATD1 NBPF6 NCCRP1 NCOA1 NDUFA11 NIM1K NINL NKIRAS2 NLGN3 NLGN4Y NLRP11 NOG NOS1AP NOVA2 NOXA1 NOXRED1 NPB NPDC1 NPHS2 NPPA NPPB NPRL3 NPY1R NPY2R NR0B2 NR4A3 NRG3 NRIP3 NRL NT5DC4 NTN3 NUP62 NUSAP1 NYAP2 OAS3 OAT OBSL1 ODAD4 ODAM OMG OPTC OPTN OR10AG1 OR1M1 OR1N2 OR2AJ1 OR2AP1 OR2D3 OR2L13 OR3A2 OR4A15 OR4C6 OR4N5 OR51Q1 OR52A1 OR56A3 OR5AP2 OR5H2 OR6B3 OR6C6 OSBP2 OSM OTOL1 P2RY14 PABIR3 PACSIN1 PADI2 PADI6 PANX2 PAQR9 PARD3 PARM1 PARVA PBLD PCDHB7 PCNA PCSK2 PDE4B PDLIM3 PDZD7 PECR PFKFB1 PGC PHOSPHO1 PI4KA PIGQ PIGZ PIK3AP1 PITX1 PKDCC PLA2G4E PLA2G4F PLAAT4 PLAT PLEKHA7 PLEKHG4B PLEKHG6 PLPP4 PLXNA1 PMEL PNLIP PNPLA2 POU2F3 POU4F3 PPARG PPIL1 PPM1L PPOX PPP1R14C PPP1R15A PPP2R2C PRDM11 PRDM6 PRDX2 PREX2 PRICKLE1 PRL PRR18 PRR19 PRXL2A PTCHD4 PTPRF PYHIN1 RAB3IL1 RAB3IP RAMP3 RANBP3L RAPGEF5 RASA4 RASGEF1A RASGEF1B RASGEF1C RASL10A RASSF5 RAVER1 RBAK RBBP8NL RBM38 RBP5 REG3G RELL1 RELN REV1 RFESD RGCC RGS2 RGS9 RHAG RHBDF1 RHCE RHD RIIAD1 RIMS2 RIMS3 RNASE3 RND3 RNF213 RORA RPA3 RPL3L RRM2 RRP15 RSRP1 RTP3 RUBCNL RUNDC3A RXRA SACK1F SAMD3 SCAF1 SCGB1C1 SCIN SCLY SCNN1D SCPEP1 SCX SDR42E2 SELENBP1 SELENOP SELENOS SEMA3F SEMA7A SEPTIN4 SERPINI1 SFRP5 SGPP2 SH2D5 SH3BGRL SH3BGRL2 SHISA4 SHROOM2 SLC10A1 SLC10A2 SLC12A3 SLC12A7 SLC13A4 SLC15A5 SLC22A12 SLC22A2 SLC22A23 SLC22A3 SLC22A4 SLC22A6 SLC25A18 SLC25A37 SLC27A5 SLC2A1 SLC30A1 SLC30A10 SLC30A3 SLC36A1 SLC39A8 SLC4A1 SLC52A1 SLC6A13 SLC6A17 SLC6A7 SLC7A2 SLCO4C1 SLFN12L SLITRK4 SLN SMIM1 SMIM18 SMIM45 SMIM5 SMU1 SMURF1 SNAI3 SNAP29 SNCA SNX22 SOAT1 SOCS3 SOD3 SOX14 SOX8 SPANXN3 SPATA17 SPATA9 SPECC1 SPINDOC SPINK5 SPINT2 SPIRE2 SPMAP2L SPNS3 SPSB4 SPTA1 SPTB SPTBN4 SQOR SSTR2 ST3GAL2 STAC3 STARD13 STAT4 STATH STMN3 STRA6 STYXL2 SUPT16H SVBP SVIL SYCP1 SYNC SYNE2 SYT10 SYTL3 TAL2 TANGO2 TAS2R1 TBC1D1 TBR1 TBX20 TBX21 TCF4 TCF7L2 TCL1A TENM2 TENT5C TESC TEX26 TEX35 TF TFF1 TGFB1I1 TGM1 THBS4 THUMPD2 TIGIT TIMM8A TIMP3 TKFC TLCD1 TLCD4 TM2D1 TMCC3 TMEM140 TMEM14B TMEM14C TMEM185A TMEM233 TMEM245 TMEM35A TMEM72 TMEM87B TMEM9B TMLHE TMPO TMPRSS4 TMPRSS5 TMT1A TNFSF14 TNNI1 TNNT3 TNP1 TNS1 TOX3 TP53 TP63 TP73 TPM3 TPSD1 TREM1 TREML4 TRIM58 TRIOBP TRMT9B TRPM1 TSC22D1 TSHR TSPAN14 TSPAN17 TSPAN18 TSPAN32 TSPAN33 TSPAN5 TTPAL TUBA1A TUBA4A TUBB1 TWIST1 UBE2C UBE2L6 UBL4A UBP1 UBR2 UNC5B UNKL UROS UXS1 VHLL VMP1 VSIG1 VWC2L WDR86 WFDC1 WIF1 WLS WNT8B WWC2 XDH XK YPEL3 ZBTB7A ZC3H4 ZCCHC4 ZCWPW2 ZFP36L2 ZFP62 ZFPM1 ZFYVE28 ZNF121 ZNF157 ZNF185 ZNF20 ZNF234 ZNF24 ZNF296 ZNF385B ZNF492 ZNF547 ZNF568 ZNF629 ZNF667 ZNF696 ZNF740 ZNF793 ZNF862 ZNRF3 ZSWIM8 ZYX

Column: 41419_2021_4209_MOESM3_ESM.xlsx-Diff_Data_VIvs_V_Down-Annotation
Caption: Microarray analysis was performed using Phalanx Human OneArray® service (data available in supplemental table **2**)  Supplemental table 2
Genes (1530): AACS AAGAB AAK1 AARS1 ABCA3 ABCB1 ABCC1 ABCD3 ABCE1 ABCF2 ABHD10 ABHD2 ACACA ACBD3 ACLY ACRBP ACSL1 ACSL3 ACSL4 ACSM2B ACSM3 ACSS2 ACTG1 ACTN4 ACTR1B ACTR6 ACVR1 ADAM10 ADAM9 ADAMTS14 ADAMTS3 ADPGK ADPRH ADSS2 ADTRP AFG1L AGBL5 AGL AGPAT5 AHCYL1 AHI1 AHNAK AIFM1 AIG1 AIMP1 AJUBA AK2 AKAP11 AKAP19 AKR1C1 AKR1C3 AKT1 ALDH1A1 ALDH1A2 ALDH1L2 ALDH2 ALDH6A1 ALDH9A1 ALDOC ALG3 ALKBH8 AMD1 AMFR AMIGO2 AMOTL1 ANAPC7 ANK3 ANKRD16 ANKRD27 ANKRD28 ANKRD37 ANKRD55 ANKS6 ANTXR2 ANXA1 AP1AR AP1G1 AP1S1 AP1S2 AP2B1 AP5B1 APBA2 APEH APOL1 ARAP3 ARCN1 AREG ARF3 ARG2 ARHGAP22 ARHGAP25 ARHGAP5 ARHGAP6 ARHGEF1 ARHGEF2 ARHGEF6 ARL1 ARL13B ARL4A ASAP2 ASAP3 ASB13 ASMTL ASNS ASPH ASPNAT ASS1 ATAD1 ATF2 ATF3 ATF5 ATF6 ATG2B ATIC ATL3 ATM ATP2A2 ATP2A3 ATP6AP1 ATP6V0A2 ATP6V0E1 ATP6V1B2 ATR AVL9 B3GALT6 B3GAT3 B3GNT2 B3GNT5 B4GALT2 B4GALT4 B4GAT1 B9D1 BACH2 BBC3 BBS1 BBS12 BBX BCAS1 BCAT1 BCAT2 BCKDHA BCKDHB BCL2L1 BCL2L13 BCL6 BDP1 BFAR BHLHE40 BLMH BLTP2 BLTP3B BOD1 BOP1 BPNT1 BPNT2 BRI3BP BRWD1 BST2 BTN2A1 BTN3A1 C11orf24 C19orf18 C1orf226 C2CD2 C3AR1 C4orf46 C8orf33 CA12 CA13 CAB39L CACNA1I CALB1 CALM1 CALR CALU CAMKK1 CAMSAP2 CAP1 CAPG CAPRIN1 CARD11 CARD14 CARD9 CARS1 CASP10 CASP8 CASP9 CASS4 CATSPERZ CAVIN1 CAVIN2 CBFB CBL CBS CCAR2 CCDC112 CCDC148 CCDC25 CCDC71L CCDC85B CCDC86 CCDC88A CCNB1IP1 CCND1 CCND2 CCNY CCSER2 CCT6A CD164 CD24 CD33 CD37 CD3D CD52 CD53 CD6 CD69 CD80 CD84 CDC14B CDC25B CDC42BPA CDC50A CDH23 CEBPG CEBPZOS CELF2 CEP164 CEP295NL CEP55 CEP70 CEP83 CERCAM CERK CERS6 CERT1 CES5A CFAP161 CFAP251 CFAP36 CFAP69 CFAP95 CFAP97 CFH CFLAR CHAC1 CHCHD6 CHD1 CHD2 CHD4 CHRNA5 CIB4 CILK1 CIPC CISH CITED1 CIZ1 CLCN6 CLDN11 CLDN12 CLEC11A CLINT1 CLIP1 CLOCK CLPB CLPTM1L CLSTN1 CLUH CMBL CMPK1 CMTM3 CNKSR3 CNN2 CNOT1 CNOT6L CNST CNTRL COG3 COG5 COL15A1 COL1A2 COL6A3 COL6A5 COLGALT2 COMT COPA COPG2 COPS2 COQ3 COQ8B CORO1A COTL1 CPD CPED1 CPNE1 CPNE3 CPPED1 CPZ CRCP CREB3L1 CRELD2 CROT CRYBA4 CRYBB3 CSNK1E CSRP1 CSTPP1 CTBS CTH CTNNBIP1 CTR9 CTSC CTSH CTSS CUL4B CXCL11 CXCL2 CYB561 CYP51A1 CYRIA D2HGDH DAB2 DAP DAPK1 DAPK2 DBI DCBLD2 DCHS2 DCTD DDIT4 DDOST DDX10 DDX21 DDX51 DEF6 DENND5A DESI2 DEUP1 DGCR2 DGKE DGUOK DHCR24 DHCR7 DHDDS DHODH DHPS DHRS11 DHTKD1 DHX32 DHX33 DHX37 DICER1 DIP2B DIPK1B DIRAS1 DIRAS3 DIXDC1 DLAT DLX1 DLX2 DNAAF5 DNAJA3 DNAJB11 DNAJB6 DNAJC1 DNAJC10 DNAJC11 DNAJC12 DNAJC21 DNAJC3 DNAL1 DNASE2 DNMT3B DOCK11 DOCK8 DOK4 DPH5 DPY19L1 DPY19L3 DSG2 DST DUSP10 DUSP3 DUSP5 DYNC1H1 E2F5 EBPL ECE1 ECM1 ECPAS ECSIT EDARADD EDC3 EDEM1 EEA1 EFTUD2 EGFL7 EGR1 EHBP1 EHD2 EIF1AX EIF2A EIF2AK4 EIF2B2 EIF2S1 EIF3B EIF4B EIF4G1 EIF4G3 EIF5B ELAPOR2 ELF1 ELOVL5 ELOVL7 ELP3 EML2 EML4 EMP3 ENO3 ENPP3 ENTHD1 ENTPD4 ENTPD6 ENTR1 EPAS1 EPB41L2 EPHX2 EPS15 ERAL1 ERCC2 EREG ERMP1 ERO1A ERO1B ESYT1 ETS2 ETV1 ETV4 ETV5 ETV6 EVA1B EVL EXOC6 EXOG F2R F2RL3 F8 FABP5 FADS1 FADS3 FAF1 FAM124B FAM135A FAM168B FAM171A1 FAM178B FAM199X FAM216A FAM234A FAM241A FAM3C FAM47E FAM91A1 FAR1 FASN FASTKD4 FAT1 FBXL13 FBXL16 FBXO41 FBXW7 FBXW8 FDXR FEM1A FEM1C FGD6 FGF2 FHL3 FHOD1 FIG4 FKBP14 FKBP4 FKBP5 FKBP7 FLNA FLNB FNBP1 FNDC3A FNDC3B FOXK2 FOXL2 FSCN1 FUT8 FYB1 FZD4 GAB2 GABBR1 GABRE GAD1 GAL GALE GALK2 GALM GALNT1 GALNT11 GALNT2 GALNT5 GANAB GART GATA2 GATAD2B GCH1 GDPD1 GEMIN4 GEMIN5 GFOD1 GFPT1 GHDC GINS4 GIPC3 GK GLT8D1 GLUL GM2A GMDS GMFG GMIP GMPPA GMPR GNA12 GNA13 GNAI3 GNL3L GOLGB1 GOLM2 GOLPH3L GORASP2 GOT1 GOT2 GPAT4 GPATCH4 GPHN GPI GPR107 GPR137 GPR150 GPR68 GPR85 GPT2 GRAMD1A GRAMD4 GRAP2 GRIK1 GRK3 GRK4 GRK6 GRSF1 GSN GSPT1 GSR GTF2H4 GTF3C2 GUF1 GYG2 GYS1 H3-3B HACL1 HACL2 HAPSTR1 HAUS3 HCLS1 HDAC7 HEATR1 HEATR3 HEATR5A HECW2 HELB HEPH HERPUD1 HES1 HES6 HEY1 HGH1 HHEX HIBCH HINT3 HIP1 HJV HK2 HLA-E HM13 HMBOX1 HMG20B HMGCR HMGCS1 HMGN3 HNMT HOMER1 HOMER3 HPS5 HSD17B12 HSD17B7 HSDL1 HSP90AB1 HSPA13 HSPA5 HSPB3 HSPBP1 HYCC1 HYOU1 IARS1 IARS2 IBTK ICAM1 ID1 ID3 IDH1 IFITM2 IFNGR1 IFT38 IFT81 IKBIP IKZF4 IL10RA IL16 IL18R1 IL18RAP IL20RB IL23A IL23R IMMP2L IMP4 IMPDH1 INHBC INHBE INPP1 INPP5J INTS10 INTS6 INTS9 IPO4 IPO7 IPO8 IQGAP1 IQSEC2 IRAG2 IRF2BP2 IRGQ ISL2 ITGA5 ITGB1 ITGB5 ITPK1 ITPRID2 JADE2 KAZN KCNK5 KCNQ5 KCTD15 KCTD5 KDELR1 KDM1A KDM4A KDM4D KDM5B KDSR KHK KIF21A KIF2A KIF3A KIF5B KIFC3 KLC1 KLF6 KLF9 KLHDC10 KLHL13 KLHL24 KLHL28 KLHL6 KLHL8 KPNA6 KRT12 KRT8 LAMB3 LAPTM4B LAPTM5 LARP1B LAS1L LCP1 LCP2 LDHA LDLR LDLRAD3 LDLRAP1 LEO1 LEPR LEPROTL1 LGALS1 LGALS12 LHFPL2 LHX6 LILRA2 LIMA1 LIMK1 LIN28B LIPT2 LITAF LMAN1 LMAN2L LMBR1 LMBR1L LMNB1 LMO4 LNP1 LOC391322 LONP1 LONRF1 LPCAT1 LPCAT4 LRBA LRCH2 LRP12 LRP5 LRRC73 LRRC8B LRRC8C LRRFIP1 LSM12 LTN1 LTV1 LUC7L3 LUZP1 LVRN LY96 LYN LYPLA1 LYSMD2 LYZ LZTFL1 MACF1 MACROD1 MACROH2A1 MAGEA4 MAGED1 MAGI1 MAK16 MANF MANSC1 MAOA MAP1B MAP3K11 MAP3K7 MAP4 MAP4K4 MAP7 MAP7D3 MAPK6 MAPRE2 MARS2 MARVELD3 MATK MAVS MBNL1 MBOAT2 MBOAT7 MBTPS1 MBTPS2 MCAM MCCC2 MCFD2 MCL1 MCMBP MCOLN1 MCRIP2 ME1 MECOM MED15 MEF2C MEIS1 MESP1 METTL9 MEX3A MFSD12 MFSD6 MIA3 MIDN MIF MIGA1 MIIP MILR1 MIMS1 MINDY2 MIPEP MKRN2 MLEC MLF2 MLKL MLLT11 MME MMGT1 MOGS MON1B MORC3 MPV17L2 MPZL1 MRAP2 MRPL12 MRPL19 MRPL30 MRPL38 MRPS2 MRPS35 MRPS5 MS4A3 MS4A4A MS4A6A MSMO1 MSN MSRB1 MT1X MTCP1 MTDH MTHFD2 MTIF2 MTM1 MTREX MTRR MUC1 MYADM MYB MYC MYDGF MYO16 MYO1D MZT1 NAA15 NACC2 NAMPT NAPG NARS2 NAT10 NAV1 NCK2 NCKAP1 NCKAP1L NCLN NCOA7 NCR3LG1 NDC1 NDFIP1 NDUFA10 NDUFAF2 NDUFS2 NEK3 NES NEXN NF1 NFATC1 NFATC3 NFIX NFKB2 NFKBIA NFXL1 NIBAN1 NIBAN2 NINJ1 NIPSNAP3B NLE1 NLN NMD3 NME7 NMNAT1 NMU NNMT NOB1 NOC3L NOL9 NOLC1 NOM1 NOP16 NOP2 NOS1AP NOS3 NOTCH1 NPC1 NPM3 NQO2 NR1D2 NR2F2 NR5A2 NRAP NRIP1 NRROS NSMAF NT5DC3 NUB1 NUBPL NUCLEOLIN NUDT16 NUDT21 NUP205 NUPR1 NUTM2A OAF OGFOD1 OPA1 OPLAH OR1I1 OR2B11 ORAI3 ORC2 OSBP OSBPL3 OSTF1 OTUD6B P2RX1 P2RX7 P4HA1 P4HB PABPC1L PABPC4 PABPC4L PACC1 PAK2 PANK1 PAPSS1 PARG PARN PATZ1 PBX2 PCGF1 PCK2 PCSK9 PCYT2 PDCD11 PDCD2L PDCD6IP PDE4DIP PDHX PDIA4 PDIA5 PDIK1L PDLIM5 PDP2 PDZD8 PELI1 PER3 PES1 PGD PGK1 PHACTR2 PHETA1 PHF6 PHGDH PHLDA2 PHLDB3 PHLPP1 PIBF1 PIERCE2 PIGK PIK3CD PIK3CG PIM1 PIM2 PINX1 PIP4K2B PIP4P2 PIWIL4 PKM PKP2 PLAU PLCL1 PLD1 PLD6 PLEKHA8 PLEKHB2 PLEKHF1 PLEKHH1 PLEKHO1 PLK3 PLOD1 PLP2 PLXNA1 PMM2 PMP22 PMPCA PNKD PNMA8A PNN PNPT1 POGK POLR1B POLR1C POLR1D POLR1F POLR3D POLR3G POLRMT PPAN PPARD PPARGC1B PPDPFL PPHLN1 PPIB PPIP5K2 PPM1E PPM1H PPM1K PPP1CB PPP1R18 PPP1R2 PPP1R26 PPP2R1A PPP2R5C PRELID2 PREP PREX1 PRG2 PRKCA PRKCB PRKCI PRKCQ PRKRA PRMT5 PROS1 PRPF19 PRR16 PRR3 PRRC1 PRRC2C PRRG1 PRSS3 PRSS8 PSAT1 PSMB8 PSMD3 PSME4 PTBP3 PTCH2 PTDSS1 PTGER3 PTGES2 PTGFRN PTGR2 PTGR3 PTP4A1 PTP4A2 PTP4A3 PTPDC1 PTPN1 PTPN18 PTPN22 PTPN7 PTPRB PTPRC PTPRR PTPRS PTTG1IP PUS7 PVR PYCARD PYCR1 PYGB PYGL QPRT QSER1 QTRT2 R3HDM1 RAB10 RAB11A RAB11FIP1 RAB27B RAB31 RAB32 RAB3GAP1 RABEPK RAC2 RAD18 RALA RALB RAP1B RARS1 RASA3 RASGRP2 RASGRP4 RASSF5 RAVER2 RBBP5 RBBP9 RBM28 RBM41 RBM47 RBMX RCC1 RCC1L RCHY1 RCN1 RCN2 RCOR1 RCOR2 RCSD1 RDH10 RDH11 REPS1 RERE RETSAT REXO2 REXO4 RFX5 RHBDD2 RHEBL1 RHOBTB1 RHOBTB3 RHOG RHOH RHOQ RIC1 RILPL1 RILPL2 RIOK2 RIOX1 RIOX2 RIPK2 RIT1 RNASE6 RNASET2 RNF130 RNF157 RNF182 RNF185 RNF213 RNF24 RNF44 RNPEP RNPS1 ROCK2 RPL13 RPL39L RPN1 RPUSD4 RRBP1 RRP1B RRP9 RSU1 RTN2 RTN3 RUFY3 RUNX1 RUNX2 RUVBL1 RUVBL2 RYBP S100A11 S100A16 S100P SACK1A SACM1L SACS SAE1 SALL2 SAMD5 SAMSN1 SASH1 SCAMP1 SCAMP3 SCAND3 SCARB1 SCARB2 SCD SCG3 SCN9A SCP2 SDAD1 SDC3 SDF2L1 SEC23A SEC23B SEC24A SEC24D SEH1L SEL1L SEL1L3 SELENOI SELPLG SEMA4B SERGEF SERP1 SERPINB1 SERPINB9 SERPINH1 SESN2 SETD3 SETD4 SETDB2 SFXN2 SFXN4 SGPL1 SGPP1 SGSH SH2B3 SH2D1B SH3BGR SH3BGRL3 SH3BP2 SH3TC1 SHC1 SHPK SHQ1 SINHCAF SIX5 SLC10A4 SLC16A1 SLC19A1 SLC19A2 SLC1A5 SLC20A2 SLC25A26 SLC25A32 SLC25A33 SLC25A36 SLC26A2 SLC2A3 SLC30A5 SLC35A2 SLC35B4 SLC35D4 SLC35F2 SLC35F5 SLC35F6 SLC35G2 SLC35G3 SLC35H1 SLC38A1 SLC38A2 SLC39A10 SLC39A11 SLC39A14 SLC39A3 SLC39A7 SLC39A9 SLC6A6 SLC71A2 SLC7A1 SLC7A5 SLC7A6 SLC8B1 SLC9A2 SLCO4A1 SMAD6 SMAGP SMARCAD1 SMIM13 SMIM3 SMIM30 SMURF1 SMYD3 SNAPC1 SNTA1 SNX10 SNX17 SNX29 SOCS2 SOCS3 SORT1 SOS1 SOSTDC1 SOX5 SPAG9 SPATC1L SPATS2L SPI1 SPMIP4 SPRED1 SPRED2 SPRY4 SPTBN1 SPTBN2 SPTSSA SQLE SRC SRFBP1 SRP68 SRPRB SRSF1 SS18 SSR1 SSX2 ST3GAL4 ST6GAL1 STAR STARD4 STARD8 STAT3 STAT5A STC2 STING1 STK26 STK36 STK39 STK4 STOM STRIP2 STT3A STT3B STX3 STXBP5 STYX SUFU SUN2 SUPV3L1 SURF4 SUSD1 SUSD3 SYNCRIP SYNGR1 SYNGR3 SZRD1 TAF4B TAGLN2 TANGO6 TARS2 TBC1D14 TBC1D2B TBC1D4 TBCCD1 TBL2 TBX1 TC2N TCAIM TCEA1 TCEA3 TCEANC2 TCERG1 TCN1 TCTN2 TDRD3 TEAD2 TECR TEP1 TES TESMIN TESPA1 TFB2M TFPI TGFB1 TGFBR1 TGFBR3 TGIF1 THAP4 THUMPD1 THUMPD3 TIFA TIMM44 TK2 TKT TLCD2 TLK1 TLK2 TM6SF1 TMBIM6 TMED2 TMED5 TMED7 TMEM129 TMEM154 TMEM158 TMEM185B TMEM214 TMEM247 TMEM250 TMEM263 TMEM268 TMEM273 TMEM67 TMSB10 TMSB4X TMTC4 TNFAIP2 TNFAIP3 TNFRSF10B TNFRSF1A TNFRSF21 TNFRSF8 TNPO1 TNPO3 TNRC18 TOMM40L TOMM70 TOP2B TP53AIP1 TP53BP1 TPD52L1 TPM4 TPMT TPP2 TRAM1 TRANK1 TRAP1 TRAPPC13 TRAPPC6B TRIB1 TRIB3 TRIM25 TRIM6 TRIM67 TRIP6 TRIQK TRPV2 TSC22D2 TSEN15 TSLIG3A TSR1 TTBK2 TTC27 TTC5 TTC7B TUBE1 TUFM TULP4 TWF2 TWSG1 TXNDC12 TXNRD1 TXNRD2 U2SURP UAP1 UBA1 UBA5 UBA6 UBE2D1 UBE2G2 UBE2K UBE2L3 UBE2R2 UBQLN4 UBR2 UFM1 UGDH ULBP2 UNC13D URI1 USO1 USP16 USP25 UTP14A UTP15 UTRN UVSSA VAMP4 VANGL2 VAPA VARS1 VASP VAT1 VAV1 VCL VCP VDAC1 VDR VEGFA VEPH1 VGLL4 VIM VMA21 VMA22 VPS35 VPS36 VPS37B VPS51 VSIG10L VSIG4 VWA8 WARS1 WDR19 WDR3 WDR35 WDR36 WDR43 WDR45 WDR75 WDR82 WIPF1 WSCD2 WT1 XPNPEP3 XPO4 XPO5 XPR1 XXYLT1 YARS1 YBX3 YIF1B YIPF2 YIPF5 YWHAZ ZBED4 ZBTB11 ZC3H12C ZCCHC14 ZCCHC7 ZDHHC9 ZFC3H1 ZFHX4 ZFP64 ZHX1 ZMAT3 ZNF175 ZNF217 ZNF275 ZNF277 ZNF280C ZNF282 ZNF300 ZNF467 ZNF514 ZNF564 ZNF580 ZNF585B ZNF589 ZNF644 ZNF654 ZNF697 ZNF706 ZNF74 ZNF771 ZNF783 ZNF792 ZNHIT6 ZSWIM1
